Paper: PMC6143899 (part 1 of 3)
Source: Rummagene, which extracts columns of genes from supplementary tables. Genes are given as human symbols even where the study used another organism, and not in the table's order.

Column: NIHMS967174-supplement-4.csv--Dep_Gene
Caption: in the pair was significantly correlated to inactivation of its partner paralog (Fig. 1a-b; **Supplementary Table 1**)
Genes (2215): CHRM3, LTBP4, MDM2, GIT2, TRIM10, SUMO2, TM9SF1, SLC1A5, CASP9, WIPI2, PPP2R1B, ZNF550, ZNF285, SYTL5, CDK11B, ZNF264, EIF4A1, TAOK2, SEPHS1, GOPC, ABR, MAP2K6, ITPR2, KLHL32, TRMT2B, RPS27L, CDH4, CHD1, DDHD1, ANP32E, ACSL3, UBE2S, CAPN9, PTK2, ACOT1, FLNC, FXR1, ZKSCAN4, UBQLN2, IMPDH1, OXTR, TLL2, STARD13, G3BP1, ARL8A, UBE3C, ATP7A, ELL2, MKNK1, GRK6, STK4, RPL36A-HNRNPH2, SNAI1, MAGED4B, KLF16, MPP3, CYP27B1, PRPS2, CLK1, H2AC7, CREBBP, AKR1A1, CDK2, GAS6, EIF4E, ZNF26, OGDH, OSBPL8, UBAP2, TRA2A, FAM3B, VARS1, BTF3, CSNK2A2, CSNK1D, TCF12, PRKCA, PYCR1, ZKSCAN5, CARD10, ALDH7A1, SH3BP1, BAZ2B, RRAGD, FYN, RGL3, SLC27A4, GLI2, BRD2, LPCAT1, CTSH, SYT9, DNAJB12, CYP1A2, CHST7, ATP5MC1, PI4K2A, PIK3R1, FRS2, ARFGEF2, SLC39A10, CARD14, RTL8C, KPNA3, RHOG, IRF6, TFR2, CDK12, MAPK14, PLK2, PECR, DDX19B, COL4A2, IQGAP3, DHX35, GNB2, KDM3A, CERCAM, CDYL2, SAR1A, ZNF331, JUP, KIF4A, H2BC12, RAB11A, EID2B, GLI1, KLK8, DHX15, PTK6, TFRC, IFRD2, USP9Y, CBR4, EPHA4, STAT1, RAB43, ACADL, PPP2CA, ZNF91, ATP2B1, GNAZ, RMND5A, ENSA, MYL6B, PKN3, TUBB3, LNPEP, FURIN, GJA9, MYH10, RPS6KA4, ENPEP, RAB27A, HOXB7, CNOT6, TAF5L, PCDH1, MYO5C, CALR, SMPDL3B, PIP4K2C, DPP9, ATP6V0A1, PGRMC1, FOXO1, CDC42, PPP1R12A, ARIH1, DRD4, ZNF791, AZIN1, RAB14, SIX2, APLP1, NF2, ZNF561, C1R, ZFAND6, KLC1, UBE2L3, SOX4, SMAD6, TTLL5, TRIB1, GTPBP10, RBBP7, RHOJ, DGKD, ABCA2, ERBB4, HDAC7, KLF2, NFKBIE, ZFP28, AP1G2, SLC38A2, PIK3CB, ZNF395, ABCD1, MIB2, SMAD4, CDK1, TNRC6C, PCDHB2, PLCB3, PLCD3, ETV1, S100A3, NFIB, ACACA, THRA, SLC25A5, CNOT6L, PPP2R5A, TRIM16, ANXA1, NPHP3, CRYGS, CSNK1A1, RAB11FIP4, DNASE1L2, EEF2, AURKB, MTA1, PPM1F, CDK5, FBN2, HPRT1, TRIB3, DNAJC15, PPBP, SENP2, POMT2, RABL2A, SLC37A3, CANX, SLC25A27, UGGT2, TBC1D10A, COL9A2, CARM1, GOT2, TSPAN14, G3BP2, CAMK2G, HSPA2, B4GALT2, SLC27A3, TOB2, AHCYL2, CCDC28B, COL13A1, SPIN2B, SLC16A3, FOXP4, PLCB4, HOXB13, DUSP15, DYRK1A, SKI, HSP90AB1, TFDP2, PEF1, SLC25A39, UBE2D2, ENPP1, BCL2, PRP4K, ARHGAP12, MAPK7, SEMA4D, TMPRSS13, SCAMP5, MARK4, PLS1, BACE1, TENT4A, SLC25A4, HMGB1, CNN3, SIK3, RAF1, B4GALNT3, PLCL2, TMED5, TUBA1C, HOXD1, DOCK5, ITGB7, NFE2L3, TFAP2A, LETM1, PPWD1, ICAM5, IRF2, GJB2, ARIH2, FUT1, GPR137, CHRM4, B4GALNT4, SAT2, FBXO2, VAPA, ACYP2, AGPAT1, GIT1, POU2F3, MBTD1, SULT4A1, ZNF460, CTDSP1, CYP27A1, ZNF24, MAP3K5, KPNA1, CRYGA, RABEP1, CERS4, TRIM26, SMARCA4, TSC22D2, DIS3, HK1, EXOSC4, CCL14, CASP8, FAM171A2, PCBP3, RASAL2, PASK, HOXC6, MTHFD1L, PRR5-ARHGAP8, RAB36, NR2C2, SLC1A4, TAS2R5, RFNG, HDAC1, IRS1, CDC34, ITGB8, SEC11A, CEBPD, PANK3, FAT1, RPS6KA5, PCDHB16, KMT2D, FBXW7, TRIM4, COL5A2, EIF1, PLCXD2, CHST4, ARL10, SLC4A3, SATB1, KCND1, CCNI, SS18, RHOD, DEPDC1B, CDH13, ZFAND5, GPX1, ZBTB7A, LIMD1, LMX1B, CTBP2, RAB5C, CAMKK1, S100A1, ITGB4, UBR2, FMNL1, H4C12, UBN2, ATF6B, CHD8, HMOX2, ISOC2, PMM1, ROCK1, SEPHS2, CYB561A3, CLTCL1, DGKK, AGFG2, DERL2, AHCYL1, AGO2, KIF14, PCDHGC3, CBLL2, NFKB1, ZNF75A, BMI1, DHRS2, SCAMP4, ZFHX3, GPR153, S100A11, MST1R, CENPE, ATG4A, LRP12, ERBB3, TRIM33, SYTL4, LMBR1, STX2, S1PR5, PAPSS2, BRPF3, C1S, FZR1, AGO3, PPP4C, PRKAR1A, EVI5, PLAU, PFN1, E2F3, SIX4, SLC37A2, PARVA, GAA, PRSS23, SNRPB2, ATF6, RIOK1, SCNN1D, SLC7A1, DDX19A, MGAT4B, MAN2B2, PTPN21, TCF7, EFNB1, YAP1, HDAC4, FZD6, H3-3B, HNRNPAB, ATP9A, ZNF250, HSF1, QKI, NUBPL, CLSTN1, NEK6, POC1B, IRAK1, HDAC5, SEPTIN3, PLCXD1, DIS3L, SMARCA1, AFF3, OAS2, GDI1, PPP2R2D, ZNF573, H4C14, USP49, SAFB, BRD1, GLB1, MFNG, MAFF, CDC25C, CTBP1, TMEM14A, DNAJB2, ZNF587B, CD82, HK2, KLF6, PRSS35, MBNL2, POFUT4, STK38L, ZNF84, MTMR10, RNF34, UGGT1, ARHGAP17, PCDHGB5, MYB, GABPA, MTA3, RGS4, BCL7C, SMAD3, AJUBA, PCGF1, CTSC, HNRNPK, KLF10, EZR, TRIM24, GNB1, RPS6KA3, LFNG, ACTL6A, KRT14, P2RX6, CHPT1, EWSR1, ABCC5, GRSF1, PTPRS, KAT6A, RABEP2, ZNF133, SIAH3, IGFBP5, PLEKHG3, SMARCA2, GATA6, SEC22C, UBE3B, HAGH, GAB3, ZNF775, POMT1, ASCC3, HEXIM1, HNRNPA0, RELA, WNK1, SLC19A1, FLII, FMR1, PURA, KLF12, PRSS2, GALK2, PCDHB11, CD151, CTDSPL2, MYCL, CYB5R4, ZNF234, PLAAT1, PAFAH1B1, LTBP3, HSPA13, ITGB1, CDX2, NR2F2, TUBB, ZNF148, POM121, OR10X1, NCKAP1L, CYP11B2, NHERF1, CAPN10, MAPRE1, CDC20, PPP1CA, HSF4, ACSL4, FBXW11, LBR, STAT2, SLC38A1, NCOA3, SERPINB13, ITPR3, RASSF3, NR1H2, KAT2B, DSTN, ZSCAN21, TGM2, DCLK1, RFFL, UBE2D1, ZNF485, MAST4, PPP1R12B, LONP1, DNM3, RAP2C, SEMA3F, KLHL15, ANPEP, ATG4D, BMPR2, PPIL3, PIK3C2B, AP1G1, TMX4, PCDHGA4, CCND2, KCNJ18, ZNF829, ISOC1, HERPUD1, RPRD2, ACVR1B, AK1, GATAD2A, NLGN2, SLC35A3, HERPUD2, ZNF552, EFTUD2, RBM3, MAN2A1, RARB, ASAH1, H3C10, TGM5, AP1M1, SMPDL3A, E2F6, ZNF621, CUL2, ZNF223, EPHA10, DNM2, RNF40, ALDH9A1, PIK3CD, RAB1A, CHD4, SYT17, MAP2K2, RAB26, CYB5R3, OPN3, PPA2, MYL12A, EFNB3, ATP11C, SLC12A2, ARID4A, DDX39A, ZNF229, TRIM7, TSPAN9, YY1, AZIN2, SLC39A13, PCGF2, RAE1, CPSF7, VAV1, USP32, CLTA, MLLT1, DAW1, H2AC6, PPIF, HOXA10, P2RY2, SATL1, ASAP3, ARSL, ASAP2, FZD4, KMT2C, TOM1L2, AMOT, TPST2, PMM2, STARD3NL, TBC1D8B, NR1H3, PIK3CA, GDI2, RNF157, LPCAT4, PAPSS1, PRKCI, ETV5, RGS19, MYADM, ADRA2A, DNASE1, SOD3, DDI2, OSBPL10, HMOX1, SEC23IP, ZSCAN31, POU5F1, ANXA4, MFGE8, OSR2, ROCK2, CHD6, JUNB, DDX39B, SPOPL, AP2A2, SOX15, SLC35A2, TMOD3, MYL6, DNAJB1, HNF1B, ZNF184, ACAA2, CSNK1G3, RLIM, SLC25A10, FLT3, PLXNA3, ZNF266, SAT1, RAB18, KLF5, INHBC, KLK14, MAGI3, KCNA7, ZDHHC5, SIAH2, SNCA, SLC7A2, RAD23B, CSK, RARG, ZNF16, MAP4K4, CCS, ABL2, AFF4, ANP32B, POFUT3, L1CAM, CACNA2D2, DEPDC1, ACTG1, KIF13B, AP2B1, HES1, ID1, TLL1, NHERF2, FOXA1, HDAC9, KLF1, CEBPA, DNAJB7, ZNF514, DHRS7, OSBP, CDC25B, SSH1, YBX1, CCNE1, SEC23A, DLG5, FTL, MYADML2, ATP8B4, BTF3L4, DDHD2, HNRNPH2, GATA3, CPNE2, KCNAB3, DNAJA2, LYL1, TCF4, GAK, POLR3B, PLXNB2, AKR1C2, TUBB8, IRF2BPL, NR1D1, AMOTL2, IRS4, MAPK13, E2F2, CUL3, RCN3, CHM, RHPN1, GATA1, MAFG, UBE2L6, FOSL1, HOXD10, ZNF345, CDC37L1, SLC25A23, BCAT2, KIF1C, TNS1, ZNF189, RAB2A, EIF5AL1, ZNF71, RAB15, DUSP4, NPTX2, ARAP3, SSH2, PDK2, RAB24, RASD2, DUSP18, KIF5A, DLAT, DNAJC19, PAQR3, JUN, AP2M1, ARHGAP5, SYNJ2, YES1, XKR7, IKBKE, TRIM39, CPNE8, DUSP19, CDC25A, HNRNPA2B1, GABPB2, PCDHB9, AKT1, EFNB2, RPS4Y1, MYO1G, UBR1, PRKAR1B, ZNF28, CCND1, TRIM35, ARF4, RHEB, CACNB3, RHEBL1, NAGA, ARRDC4, FOSB, ARHGEF12, ARID1A, TCF7L1, METTL2A, ZNF574, ITPR1, UQCRC1, LMBR1L, TBX2, SENP1, ABCA13, SLC39A14, ZNF814, IMPDH2, ARHGAP35, DUSP28, LUC7L2, BPGM, UBQLN4, SLC23A2, GNAI2, SLC16A11, ZNF3, BCAT1, ZNF583, DNAJB11, TNNC1, TMED3, GLT8D2, YWHAE, ZNF880, KCTD9, TRPM7, KDELR2, S1PR3, YWHAQ, KDM3B, HOXC10, REEP4, MDM4, ACVR2A, ARID1B, CCDC28A, ZNF224, DUSP6, ACOX3, EP300, CCNB2, MAP3K2, PRKCH, ABCB7, PGRMC2, RAB35, TARBP2, AFAP1L1, NIPA2, BCLAF1, SOX11, SRSF3, VDAC1, JAK3, ELMO1, ZNF440, HNRNPA1L2, NIPAL1, FUBP1, NFIC, HOXB8, DRD2, FOXS1, SFT2D2, AVPR2, EIF4G1, ARL2, MASP2, FZD7, ZNF37A, SMARCA5, OTUB2, TLN1, VDAC2, TNFRSF10A, HBA2, DLG1, HES2, SLC7A8, FAM171B, TBX3, RNF20, HOXD9, ABCC10, SLC39A7, ZFHX4, ZNF597, ATG4C, OXCT2, ACAT1, ZFP36L2, DBI, PLK1, RAB4B, MEF2A, LIMK2, RCN2, ZNF79, PPP1CB, MAP2K3, ARF6, RBMS3, BAZ2A, LMO4, REM2, ZNF232, KDM2B, CUL5, H3C14, LPAR6, SMAD5, CDK6, RXRA, HSP90B1, PSMB6, SFMBT2, MET, HOXB6, GLB1L2, CTDSPL, LIMK1, USP25, CYB5R2, ITGA3, PTPRU, GALNT10, ACVR2B, BCR, ZEB1, JAK1, SLC41A1, RRAGC, FLNB, BZW2, HOXA6, HBA1, TNS3, EVI5L, UBQLN1, VAT1, ZNF735, ATP6V1G1, ITCH, ZNF267, GAB1, KCNA6, UBE2E3, PCDHGB4, NTF3, TNFRSF10B, KDM5B, PLEKHG2, GPR137B, CLIP3, ZBTB25, PCBP2, XKR9, EPB41L5, ZNF548, NCOR1, TAF5, ZFP1, CDKN2C, PAK4, PPIL2, EIF5A, ZNF547, TEC, RAP1A, DHX16, UBAP2L, ANXA9, IRF2BP2, GNAS, CDX4, ZNF571, ZNF530, FN3KRP, TFDP1, ATP5MC3, COL4A6, KPNA4, HNRNPL, POM121C, TM9SF2, CYBRD1, HES4, PRKD3, CDKN1C, RARA, AKR1C4, KRT15, PABPC4, PLXNA4, TBC1D2B, ABRAXAS1, MAN2B1, OSBPL11, EMP3, HLA-DRA, ARFIP2, ZNF32, PHGDH, NOTCH3, STRN3, SUCLA2, CLK3, MYH9, KCNIP4, JAK2, ATP8B2, RALGDS, KAT5, MAGOH, H2AZ2, LCP1, LDLR, PDIK1L, FBXO44, DDI1, LATS1, FERMT2, CALM2, TUBA1B, ZKSCAN3, IGFBP6, YWHAZ, ZNF280A, TCF20, CHML, PLXNA1, RNASE7, CMTM8, MOB3B, SYTL1, SEMA4G, RAD23A, TRIM22, STEAP4, SEMA3G, CUL4B, IKZF4, KRAS, TRIM68, CACNB4, UCHL1, UBE2A, TTLL4, PADI3, SOD1, CABP4, CAPN1, HARS2, SLC25A25, ITGA5, GNS, XKR8, RASSF5, UTP14A, ALDH1A3, ZNF227, ZNF281, MAN2A2, ARVCF, ZNF605, CELF1, HEXIM2, FLVCR1, HSD17B10, HARS1, PAX8, H2AC12, SMARCD2, GMPR2, SYNCRIP, CEPT1, JAG1, CCND3, FGFR2, ZFP36L1, DHRSX, DUSP14, CTSK, BRD7, ESR1, DNAJB4, ARL15, PRKCD, NPTXR, YBX3, MFN1, FABP4, GNG10, STEAP3, ST8SIA6, PFN2, ANXA2, ALDH1L2, EAF2, BDNF, ATP7B, TYK2, ARFGEF1, FBN1, SLC25A40, AGPAT2, PAQR6, CIRBP, MTA2, TENT4B, SNRPA, CLSTN3, PMPCB, ANXA7, IRF8, YY2, GALNT7, AP1S1, CPSF6, CPNE3, ICAM1, PGAM4, ZNF607, PBX1, KAT8, ZNF317, STARD8, PHLDA3, AP2S1, STK35, SP2, B4GALT4, SVIL, TSSK2, AURKA, ZNF226, AXL, ZNF496, LRIG2, CEBPE, RUVBL1, ATP6V1E1, CLIP4, UBA1, RBM47, ZNF782, RMND5B, RBMX, KCNC4, LRP3, H2AC8, ZNF419, NUBP1, KIF16B, FBLN2, UBXN2B, MEF2D, PDILT, FZD8, NEDD8, ALDH1B1, ARAP2, TBC1D10B, EID2, IGF1R, RPL36A, TYRO3, FLI1, CNOT7, PRTFDC1, PCSK2, BTG1, UBE2G2, SFPQ, ZNF790, MAPK1, SKIL, HSPA8, REPIN1, NRAS, RHOF, PLXNB3, FAM3D, SNRNP200, NEK1, GPR162, SLC2A3, DDX42, SCRN1, ZNF197, PKN1, BRAF, CEBPB, NLK, KPNA2, ZNF19, ANP32A, CRK, PPIH, RND1, POU2F1, CLTB, PIP5K1A, TTBK2, MAGI2, SERPINB8, EPC1, PRKG2, KLF4, ITGA2B, RASL11B, WSB2, ARF1, DUSP2, PRKD2, ARL3, PLCD4, CHD7, PBX2, GALNS, AKT2, POC1A, FUT2, HLA-DQA1, NME2, FKBP4, RBMS1, GNA11, MAPRE2, FIGNL2, FSTL4, OXCT1, LRP8, IRF4, VAV2, HNF4A, CCNA2, B4GALT6, KLF3, ACOT2, PLAAT4, STAT3, CUL1, PDGFB, MFN2, S100A4, BIRC3, SUMO4, ACYP1, HOXA11, HNRNPA3, WSB1, KCNIP3, HOXC13, VPS4B, NCOR2, CXXC4, GNA12, PAX5, FAHD2B, MBD2, ENTPD5, ZNF625, TAF15, SEC14L1, BARX2, SLC41A3, SRSF1, BTG2, GSPT1, ARPP19, ACVR1, GSPT2, SEC23B, TMED2, DHX38, HOXB2, IRF2BP1, CTSS, PPP2R5C, LONP2, ZNF260, CXXC5, LYPLA1, STARD3, RNF130, ZNF415, PCBP4, DUSP9, FOXP1, KLC2, EPHB6, CORO7-PAM16, FZD1, ETS1, NLE1, PRKCE, COL11A2, FOSL2, HES6, PCDHGB3, IRS2, SLC19A3, GNB5, PPFIA1, RGS9, ZNF396, MAGEF1, METTL2B, WWTR1, ITGAV, PGAM1, CHST14, CCNB1, OXSR1, HSPB2, CASK, PTK2B, AP1S2, STAM, SIPA1L1, GMPR, RXRB, SRSF9, SRGAP3, ANXA6, LPAR2, CMPK1, TBC1D2, PARVB, MAP2K7, VDR, SLC25A12, FRAT2, MAP2K1, AGFG1, SLC6A3, ZNF34, GALNT3, AP4S1, LRP4, GALNT14, SNRNP40, ZNF155, TSC22D1, ZNF432, PPP2R1A, SREBF1, ZNRF2, PTBP1, KIF5B, ID4, ZEB2, RAB33B, BACE2, ZSCAN25, ATP2A2, NRL, ZNF80, TCF7L2, RHPN2, TAB2, ZNF256, SOX2, ZNF517, ACOX1, ZRSR2, NPEPPS, UBE2R2, JMJD1C, CYB5A, STAT6, PTPN14, HMGB2, SRGAP1, NR2E3, YWHAH, UBE2B, SNCG, TUSC3, TMED1, RPS6KB1, MAP3K12, STX12, TEAD1, GALK1, ST3GAL5, SRSF2, RPL36AL, TRIM36, PFKFB3, VLDLR, ZNF7, RAB17, ZNF559, UEVLD, MESP1, DDX5, PROS1, POTEB3, SERPINB1, IQGAP1, NFIX, WWP1, ALDH2, PAQR5, TPM3, GABPB1, SLTM, DCXR, MC1R, TMX1, SYTL2, TNIK, ELOVL2, ARHGAP15, FBRS, MBNL1, CLTC, CDC14A, NR2F6, MYO1D, STX7, LTBP1, CRKL, FKBP5, CDKN2A, FOXJ2, CWC27, NFIA, SEC11C, MID1, PDE4D, NGF, SLC2A14, DNAJB14, OSBPL5, LETM2, SULT1A1, ZNF560, ABCB6, PTPN3, INSR, ARID4B, PKN2, TINAGL1, JUND, RPS6KA1, KDELR1, EXOSC6, MMP12, SIX3, NME3, SS18L1, SERPINB9, TAGLN2, SPIN2A, ZNF404, CDK13, H3C15, ZNF595, STAG1, PLLP, ZNF737, FAHD2A, NFE2L1, VARS2, CYP2J2, PDCD6, CDK7, CDH2, RNF115, SATB2, ABCC3, FN3K, PIM1, ANXA8L1, RELB, SULT1A2, ADIPOR2, SPOP, PDE4B, FUS, OAS1, ADIPOR1, NEK7, ELAVL2, HNRNPD, THRAP3, ACADSB, GRK5, DNAJB6, TRIM69, GNPDA2, MAST2, SOX10, HNRNPUL1, ENTPD6, TRIM11, C3AR1, MACROH2A2, PAX7, ATP2B4, ZNF562, PPP1R3E, P2RX1, BRPF1, CNNM3, ZNF25, SREBF2, SLC25A30, DPP8, SERPINA3, ENTPD2, SMAD7, PRKRA, RAB5A, TEAD3, MOB1A, MYC, GLA, FGFR1, PCGF5, AP3M1, ZNF124, ZNF546, PABPC1, CDK4, PLXND1, KCNAB2, ZNF200, PYCR2, EIF1B, UBE2D3, ATP6V1C2, PTBP2, STK24, GATAD2B, HADHA, SLC6A8, MAP2K4, TAB3, TBC1D9B, CDK14, CAND1, RNF149, CHST11, ZNF619, DHX34, PSME1, DYNLL1, FOXL1, DDX46, MTG2, STAG2, FOXK1, INHBA, CAND2, DLX3, LCK, ZNF669, MTMR11, SLC23A3, PHLDA2, STRN4, FOXK2, CLSTN2, RPS27A, SIRPA, TSSK4, ZNF169, MAZ, ELF2, PTP4A1, MXD3, GUCY1A2, RAB3A, TSPYL1, POU6F1, HIVEP3, RAB34, FRAT1, DGCR6L, FOXJ3, TBP, ARFIP1, TBX20, HOXA9, POU2F2, DYNLL2, PRMT1, CASP7, SCRN3, SLC7A5, PPFIA4, SRSF10, TMOD2, COLGALT2, IKZF3, SERPINE2, RAB8A, MAPK11, EPHA2, IKZF2, CYB561, HNRNPH3, PAX9, UBE2E1, DNAJB5, RPS4X, GJB1, ARL4D, TOM1, DDX17, FZD9, TM9SF4, PDIA2, ITGB3, LPAR5, RUVBL2, LSM6, OGDHL, EGFR, SRSF5, NFKB2, RAB33A, TFAP2C, UBXN2A, RGL1, TMEM14C, ZNF248, RAP2B, RUNX1, XYLT2, USP5, MAP3K13, SPINT1, BTK, ACADVL, PAFAH1B2, ABCC4, CDK11A, HSPA1B, OAZ1, SUMO3, FERMT1, TAP2, SLC39A8, CFL2, GUCY1B1, ZNF337, PDGFA, ZNF569, ADAM8, SRI, MOV10, IFRD1, EPB41L3, RABL2B, GNPDA1, PAOX, ZNF559-ZNF177, RAB10, SSBP2, RERGL, ACAT2, MYL12B, HRAS, IGF2BP2, MEX3D, ZNF117, SLC16A8, TEAD4, SULF2, EAF1, PTPN4, MARK2, ZNF230, CTNNB1, RGS3, PDP2, CARD11, BCL2L2, PTPRF, H2BC5, SLC7A11, APP, NME4, CALML4, USP8, MAGT1, RDX, FOXO4, ATP6V0A2, PFKFB2, ZNF235, FTH1, SNAI2, LMO1, KIF2C, MYLK4, MBD3, ZFP2, PIM3, ARF5, GSN, F12, NKX2-1, FMNL2, ERAP1, ZNF75D, KIF21A, KHDRBS1, CDX1, CDK20, TNRC6B, EDIL3, KIF27, FLNA, ACTC1, RIT1, TOM1L1, PDIA3, USP13, PDHX, CFL1, ELOVL7, SLC25A11, MXI1, TCF3, ATP6V1B1, BCL2L1, HOXB3, ZNF212, CYB5B, L3MBTL2, ENTPD1, HIVEP2, ZNF442, SP1, COL5A1, STX4, PSME3, UTP14C, PRMT6, MEF2B, PADI1, STAT5A, RIOK3, VPS4A, SRGAP2, BRD9, TM9SF3, NR4A1, RAB21, SP3, CALML3, CASP3, H4C11, ERBB2, ZNF57, SLC4A4, UBE2W, SOX3, GNB4, MSI2, TGFBR1, GNA13, DNM1L, ELAVL1, ACBD7, GTF2I, ITGB5, ANG, BTRC, USP22, ARHGAP21, NCKAP1, H4C15, ELF4, HDAC2, ANXA8, DGKH, WNT5A, HOXC9, PDK4, TAOK1, WNT10A, IREB2, MAFK, IGF2BP3, ZNF502, DGCR6, PMP22, TMEM14B, ZNF17, STAM2, NEK9, ZNF268, ATP6V1C1, MEX3C, ZNF526, LMNB2, PTPRG, PPA1, CXCL2, ELMO3, WDR5, MTMR12, ZNF565, ZNF584, IGFBP4, ATP6V1B2, PPIE, FOXE1, STRN, USP9X, ABL1, CDYL, CTDSP2, OSR1, PRDX3, SNRPF, ATP6V1E2, LMNB1, MGRN1, TPST1, IQGAP2, ZNF146, PPFIA3, RNF6, KDM5C, BCL7B, ATP2C1, H2AZ1, SIX1, AHCY, FMC1-LUC7L2, SLC7A7, EPHA6, DAPK3, RAB5B, RBMXL1, ZNF680, B3GNT2, ZNF280D, KHDRBS3, FRS3, HNRNPH1, PRDX1, S100A13, LMNA, CCNG2, ZKSCAN1, KDM2A, CSNK2A3, RHOQ, TMPRSS3, HNRNPU, SOX9, SMOX, PPP2R5D, AFF1, ORMDL3, ACTB, TGIF2, LPP, CACNB1, PTP4A3, RGS20, SRSF7, CPD, ARHGEF5, LDHAL6B, H2AJ, SRPK2, ATP2B2, PIK3R2, GATA2, BMPR1A, PDP1, KLF13, STK39, NACC2, FUBP3, ASF1A, USP3, CERS2, H3C13, SLC26A6, LYPLAL1, ELL, RASD1, IRF5, PCBP1, TUBB4B, TCIRG1, S100A10, PHLDA1, RAB11FIP3, ISL1, TGIF1, SAFB2, MESP2, IGFBP3, GLT8D1, SUCLG2, TRIM21, ERAP2, TBX15, CHADL, CRABP2, RHOC, PURB, AFAP1, AVIL, ZNF500, TRMT2A, DHX8, S100B, OCRL, CDC37, SMARCD1, SLC38A3, TP73, DOCK2, DERL3, TOP3B, MAST3, BARX1, EIF4E2, ZNF135, SERPINB6, CREM, CACNA2D3, ST8SIA2, TINAG, ATP9B, ZNRF1, NCOA1, MLLT3, LUC7L3, CELF2, KHSRP, E2F1, HSPB8, FBXO6, ABCB10, KATNA1, PALS1, KRT13, E2F4, PTBP3, AKT3, CYB5R1, ATF1, EGLN1, STK17B, SMURF2, ACADS, MAGOHB, CERS5, ZSCAN2, UCHL3, RAB1B, PPIL1, PCSK7, HSPB1, CHD2, MIB1, PSMB10, ZBTB7B, UBN1, RAPH1, GAB2, ASF1B, MYBL1, CBL, AP1B1, TPM1, ZFP69B, HNRNPF, ZNF713, ZNF772, KAT2A, PSMB7, CTNND1, MYBL2, ABRAXAS2, PIP4K2A, VAPB, RPS27, ATP6V1G2, RUNX2, MAPK8, EIF4A3, XYLT1, PRPS1, SIPA1L3, VAMP4, RHOBTB1, UBA6, ICAM3, BRD4, SEC22A, MOV10L1, SLC6A9, CRYZ, KLHL26, STK36, KCNIP2, ISL2, CAPN2, PANK2, AP4M1, SRSF6, IRF1, S100A14, CXCL8, ZNF222, COL11A1, GPX4, RANBP2, ARHGAP4, DNAJC6, SEPTIN7, RAC1, PGP, HBS1L, PPP1R3D, NONO, AKR1C1, KRT19, ZNF708, PTP4A2, LDOC1, AP2A1, S100A6, DOCK4, BIRC2, ATP11A, DLX2, NACC1, TAS2R20, GRK1, ATP5MC2, POLR2B, LATS2, MAPK12, KLK5, VEZF1, EGLN2, KDM1A, SLC37A1, CNOT8, NOVA2, CALR3, GADD45G, EPC2, DHRS7B, SLC27A1, PAFAH1B3, USP28, YWHAB, CDK16, CCL26, UCK2, INPP5B, UBC, DAZAP1, CNNM2, PNKD, STK38, ZNF649, SRPK1, TRIM23, BUB3, PI4K2B, CAMK2B, OTUB1, UCK1, ZNF783, GPR3, MAGI1, KCTD3, TXNIP, ACTR1A, ORMDL1, NAAA, CCNE2, TAL1, TXNDC8, RBBP4, NSFL1C, OAZ2, ZNF394, ZYX, GALNT12, LRP6, DLG4, MC5R, EPB41, BCL3, HSF2, KIF2A, GNG5, SERPINA5, PAK2, UBB, PSMB9, HDAC3, PCSK4, FSTL5, PCDHGA10, SAR1B, PDXP, LHX8, NDN, SCNN1A, KIF1B, SFT2D1, FBXO17, EXOSC9, PDIA4, STX3, STK17A, MAP3K3, SIRPB1, RAI1, ZNF101, PLCH1, RND3, HNRNPDL, DUSP12, TNRC6A, GADD45B, PCDHB13, NME7, TRA2B, RAP1B, CD37, WIPI1, KAT6B, ACAD9, PNPLA2, SLC4A7, HOXA1, RHOA, SSBP4, KAT7, ACTL8, GOT1, ABCA1, SEMA4B, ZNF470, CSNK2A1, ARHGAP1, ZBTB2, CASP2, HDAC8, POU5F2, MTHFD1
